Paper: PMC4577980
Source: Rummagene, which extracts columns of genes from supplementary tables. Genes are given as human symbols even where the study used another organism, and not in the table's order.

Column: lupus-2015-000101.nxml--Gene_name
Caption: for malar rash SLE showed 14 hypomethylated regions (hypo-DMRs) and 22 hypermethylated regions (hyper-DMRs) (**table 2**)  Unique differentially methylated regions (DMRs) in naïve CD4+ T cells from patients with systemic lupus erythematosus with a history of (A) malar rash, (B) discoid rash or (C) neither cutaneous involvement(A) Malar rashHypo-DMRMIR886TACSTD2CTBP1, C4orf42GFPT2C1orf86, LOC100128003(Intergenic)HLAH, HLAG, HLAJ, HCG4BSVOPLTRIM69JPH3LOC728392RUNX1Hyper-DMRLY6G5CPM20D1HTR2AKCNA6MUC5BNINJ2CRIP2HOOK2THADAHDAC4PLEKHG6SLC38A4LIG4DEF8DHX58LASS4(B) Discoid rashTAP1RFPL2PRDM9RPH3ALC1orf109SPINK9PSMB8RHOJBAIAP3TBC1D16SBNO2C21orf81RNF39MIPEPP3ZNF714C1orf65MYT1LTMEM175TRIM31RADILFGFR2RAD51BSMAD3SPIB(C) No cutaneous involvementTNXBNFYA, LOC221442MUC4LMTK3RGS14VARS2TAP2HOXA5PTPRN2TRIM5STAT3FLJ26850NLRP2HLCSC21orf56NAPRT1GSTM5CD101FLOT1C11orf21, TSPAN32RARGVSTM1SPATC1LCERKBCOR
Genes (23): GNAS, SYT11, ZFAND2A, NINJ2, CLPTM1L, OR52E8, KCNK13, AIRIM, TNXB, CERK, SUN1, KCNA6, VSTM1, KNDC1, MAP2K5, PM20D1, GFPT2, TACSTD2, ADAMTS12, MYO3B, RHOJ, DUSP3, EXOC7

Column: lupus-2015-000101.nxml--DMR_gene
Genes (66): SMAD3, FLOT1, LOC728392, SPATC1L, HDAC4, TNXB, FGFR2, PM20D1, RARG, LY6G5C, AIRIM, VARS2, MYT1L, SVOPL, PTPRN2, HTR2A, TMEM175, MUC4, NAPRT, HOXA5, LIG4, ZNF714, PRDM9, BAIAP3, RPH3AL, RFPL2, TRIM69, RGS14, NLRP2, CERK, DEF8, PLEKHG6, TACSTD2, BCOR, CCDC185, THADA, TBC1D16, SPINK9, KCNA6, VSTM1, GSTM5, CD101, JPH3, PSMB8, MUC5B, RHOJ, TAP2, RNF39, RADIL, TRIM5, CRIP2, HOOK2, GFPT2, NINJ2, TAP1, RAD51B, DHX58, HLCS, CERS4, SLC38A4, SPIB, RUNX1, TRIM31, SBNO2, LMTK3, STAT3
